Paper: PMC6524639
Source: Rummagene, which extracts columns of genes from supplementary tables. Genes are given as human symbols even where the study used another organism, and not in the table's order.

Column: v1.xml-TABLE_1-Gene; v1.xml-TABLE_2-Gene
Genes (8): ATM BRCA1 BRCA2 CDH1 CHEK2 MSH6 NBN PALB2
